Gene lists read by software from the paper's tables and supplementary files (Rummagene). Names were converted to human gene symbols, whatever the organism studied; row order is not kept.

Genes (711): AAMP, ABCA1, ABCA2, ABCB9, ABCC6, ABCD2, ACAP1, ADA2, ADAMDEC1, ADCY7, ADCY8, AGAP2, AIF1, AIM2, AKNA, AKT2, ALDH1A3, ALDH7A1, AMOTL1, AMPH, ANKH, ANKHD1, ANKRD22, ANKRD28, ANKRD44, ANO3, ANO8, ANOS1, ANXA4, AOAH, APOBEC3B, APOL3, ARAP2, ARHGAP15, ARHGAP22, ARHGAP28, ARHGAP30, ARHGAP40, ARHGAP42, ARHGAP5, ARHGAP9, ARMCX3, ARMH1, ARMH3, ARRB2, ARSJ, ASPSCR1, ASTN1, ATP6V1G1, ATP8A1, ATXN7, BABAM1, BATF3, BAZ2A, BCAS2, BCL2, BIN2, BIRC3, BLTP3B, BMAL2, BRINP2, BRIP1, BRPF1, BTBD16, BTK, BTLA, BTN2A2, BTN3A2, C19orf44, C20orf96, CACNA1C, CALM3, CAMK4, CAPN12, CARD6, CASP5, CBLN2, CCDC121, CCDC125, CCDC69, CCDC88C, CCDC97, CCR4, CCR5, CCR7, CCR8, CD163, CD2, CD226, CD247, CD27, CD274, CD28, CD37, CD38, CD3D, CD3E, CD3G, CD40LG, CD48, CD52, CD53, CD6, CD69, CD74, CD79A, CD80, CD83, CD84, CD8A, CD8B, CD96, CDH8, CDK14, CELA1, CELF2, CEMIP, CEP85L, CFAP263, CGAS, CHM, CHST11, CIC, CIITA, CLEC12A, CLEC4D, CLNK, CLSPN, CNDP2, CNOT10, CNTN3, CNTRL, COL24A1, COL4A4, COL4A5, COL5A1, COPB1, CORO1A, COX11, CRAMP1, CRTAM, CRYZ, CSF2RB, CSMD3, CST7, CTLA4, CTSS, CUL4B, CXCL10, CXCL11, CXCL13, CXCL9, CXCR2, CXCR3, CXCR4, CXCR6, CXorf65, CYFIP2, CYLD, CYRIB, CYTIP, DCAF4, DCLRE1B, DCLRE1C, DDX11, DEAF1, DEDD2, DEF6, DENND1C, DENND2D, DENND4B, DGKD, DLG3, DLGAP5, DMBT1, DMXL2, DNAJC22, DOCK10, DOCK2, DOCK6, DOCK8, DPY19L1, DPY30, DPYD, DST, DTHD1, DUOX1, DUOX2, DYNC1LI1, EAF1, EDEM1, EDN3, EFHC2, EHD2, EIF2AK4, EIF4A1, ELF3, ELL, EMB, EML4, EOMES, EPCAM, EPSTI1, ERAP2, ERCC2, ERG, EVI2B, EVL, F13A1, FANCL, FANK1, FASLG, FAT3, FBXW7, FCHSD2, FCMR, FCRL3, FCRL5, FERMT3, FEZ1, FGD3, FGL1, FGR, FKBP14, FKBP15, FLT3LG, FMNL1, FOXP3, FSD1L, FYB1, FYN, GALK2, GBA2, GBP1, GBP2, GBP3, GBP4, GBP5, GBP6, GBP7, GEM, GEMIN7, GFAP, GFI1, GFPT1, GIMAP2, GIMAP4, GIMAP5, GIMAP7, GLIS3, GMFG, GPAT2, GPC1, GPR132, GPR141, GPR155, GPR171, GPR174, GPR176, GRAP2, GRB10, GRB2, GRIK1, GRIK2, GRK2, GRK5, GSAP, GSK3A, GZMA, GZMB, GZMH, GZMK, HACD1, HAS3, HCLS1, HDX, HELB, HEPACAM, HIPK1, HLA-DRA, HLA-DRB1, HLA-E, HMCN1, HNRNPUL1, HOMER3, HOXC5, HSD11B1, HSFY2, HSPA4L, HSPG2, HTRA4, ICAM3, ICOS, IDO1, IFI44L, IFNG, IFNGR1, IGSF1, IGSF5, IGSF6, IKBIP, IKZF1, IKZF3, IKZF4, IL10, IL10RA, IL16, IL18BP, IL18RAP, IL21R, IL2RA, IL2RB, IL2RG, IL32, IL4I1, IL7R, ILK, INPP5D, IRF1, IRF2, IRF4, ITGAE, ITGAL, ITGAX, ITGB7, ITK, ITM2C, ITSN1, ITSN2, JAKMIP1, JAML, KAT2B, KCNA3, KCNAB2, KCNMA1, KIAA0513, KIF16B, KLHL6, KLRC4, KLRF1, KLRG1, KLRK1, KMT5A, KNTC1, KPNA1, KRT12, KRT4, KRT6B, KRT7, KRT86, LACRT, LAIR2, LAMA5, LAMB2, LAMP3, LAP3, LAT, LAX1, LCK, LCP2, LEF1, LILRB1, LILRB2, LILRB3, LILRB4, LIMD2, LPCAT2, LPXN, LRCH3, LRRC56, LSR, LST1, LUZP2, LY86, LY9, LY96, LYZ, MACROD2, MAL2, MAN1A2, MAP3K3, MAP4K1, MARCHF6, MBNL1, MCF2L2, MCMBP, MCOLN2, MCTP1, MCTP2, MCTS2, MDFIC, MEGF10, MEI1, MEPE, METTL26, MID1, MIXL1, MKRN3, MLH1, MLIP, MLX, MNDA, MORC2, MORF4L2, MOV10, MPP1, MPRIP, MREG, MROH9, MRTFB, MS4A1, MTO1, MTUS1, MUL1, MYB, MYLIP, MYO1G, MYO7A, MYO9B, NAGK, NASP, NCF1, NCKAP1L, NCOR1, NELL1, NELL2, NEMP1, NEO1, NFATC2, NGLY1, NID1, NKG7, NLRC3, NLRC5, NOTCH1, NPC1, NPL, NRDE2, NTS, NUB1, NUCB2, NUP205, NUP210, NUP98, OBSCN, OGG1, OLAH, OLFML2A, OSBPL10, OTULINL, OVCH1, OXNAD1, P2RX7, P2RY10, P2RY14, P2RY6, P2RY8, PAK4, PAMR1, PARP12, PARP15, PARVG, PBLD, PCDH10, PCSK5, PDCD1LG2, PDE3B, PDE4C, PDE4DIP, PDK1, PFKL, PFN1, PIEZO2, PIH1D2, PIK3AP1, PIK3CG, PIK3R2, PILRA, PLA2G2D, PLA2G7, PLCL2, PLEK, PLEKHO1, PLPPR2, PNPLA4, POLE, POU2AF1, POU2F2, PPA1, PPA2, PPP1R11, PPP1R16B, PPP1R18, PPP2R2B, PRCP, PRIM1, PRKCB, PRKCD, PRKCQ, PROCR, PROM1, PRPF6, PSAP, PSMC4, PSTPIP1, PTK2B, PTPN22, PTPN6, PTPN7, PTPRC, PTPRCAP, PTPRM, PUM1, PWWP3A, PYHIN1, PYY, QARS1, RAB33A, RAB37, RAB7A, RANGAP1, RARRES1, RASGRP1, RASSF1, RASSF4, RBM47, RCBTB2, REG4, RELN, RELT, REPS1, RESF1, RFC1, RGS16, RHOF, RHOH, RILPL2, RIPOR2, RNF121, RNF157, RNF166, RNGTT, RNPEP, ROBO2, RTN2, RUNX3, RUSF1, RYR1, RYR3, SAMD3, SAMD9L, SBF2, SCGB1D1, SCGB1D2, SCGB2A1, SCGB2A2, SCML1, SCML4, SEL1L3, SELENBP1, SELL, SELPLG, SEMA4A, SEMA4D, SENP1, SEPTIN1, SEPTIN6, SERBP1, SERPING1, SF3A1, SH2B1, SH2B3, SH2D1A, SH2D2A, SH3BP1, SH3BP5, SIN3B, SIRPG, SKAP1, SLA2, SLAMF1, SLAMF6, SLAMF7, SLAMF8, SLC25A38, SLC31A2, SLC34A2, SLC7A7, SLC8A1, SLC9A1, SLFN11, SLFN12L, SLFN13, SLFN5, SMAP2, SNX10, SNX13, SON, SORL1, SP100, SP110, SP140, SP140L, SPN, SPOCK2, SPTAN1, SSBP2, ST3GAL5, STAC3, STAP1, STARD5, STAT1, STAT4, STK39, STON2, STT3B, STX10, STX11, SUPT3H, SYT9, SYTL4, TAGAP, TAP1, TAS2R60, TATDN2, TBC1D10C, TBC1D12, TBC1D8B, TBK1, TBX4, TCF7, TEC, TECTB, TENT5C, TESPA1, TFEC, TGFBI, TGFBR1, THEMIS, THEMIS2, THSD4, TIGIT, TINAGL1, TJP3, TLR8, TMC8, TMCO5A, TMEM150B, TMEM156, TMEM176A, TMEM178A, TMEM41B, TMEM50A, TMEM60, TNFAIP3, TNFAIP8, TNFRSF14, TNFRSF9, TNFSF8, TP53INP1, TPST2, TRAF1, TRAF3, TRAF3IP3, TRAPPC13, TRAPPC6A, TRAT1, TRIM14, TRIM17, TRIM6, TRIM69, TRPM4, TRPV2, TTC39B, TTN, UBASH3A, UBE4A, UPF1, URM1, USE1, USP15, VAMP1, VAMP8, VAV1, VGLL3, VTCN1, WAS, WASHC2A, WDFY4, WDR7, WIPF1, WNK1, XCL1, XCL2, XKR8, XRCC1, YES1, ZAP70, ZBP1, ZC3H12D, ZFAND2A, ZFP91, ZFYVE1, ZMAT3, ZNF214, ZNF230, ZNF384, ZNF410, ZNF565, ZNF574, ZNF831
Column: srep40177-s5.xls-B_Surv_E_07072014-ENSG
Caption: Supplementary Dataset 14

Genes (695): AAMP, ABCA1, ABCA2, ABCB9, ABCC6, ABCD2, ACAP1, ADA2, ADAMDEC1, ADCY7, ADCY8, AGAP2, AIF1, AIM2, AKNA, AKT2, ALDH1A3, ALDH7A1, AMOTL1, AMPH, ANKH, ANKHD1, ANKRD22, ANKRD28, ANKRD44, ANO3, ANO8, ANOS1, ANXA4, AOAH, APOBEC3B, APOL3, ARAP2, ARHGAP15, ARHGAP22, ARHGAP28, ARHGAP30, ARHGAP40, ARHGAP42, ARHGAP5, ARHGAP9, ARMCX3, ARMH1, ARMH3, ARRB2, ARSJ, ASPSCR1, ASTN1, ATP6V1G1, ATP8A1, ATXN7, BABAM1, BATF3, BAZ2A, BCAS2, BCL2, BIN2, BIRC3, BLTP3B, BMAL2, BRINP2, BRIP1, BRPF1, BTBD16, BTK, BTLA, BTN2A2, BTN3A2, C19orf44, C20orf96, CACNA1C, CALM3, CAMK4, CAPN12, CARD6, CASP5, CBLN2, CCDC121, CCDC69, CCDC88C, CCDC97, CCL18, CCL3L1, CCL4, CCL4L1, CCL5, CCR4, CCR5, CCR7, CCR8, CD163, CD2, CD226, CD247, CD27, CD274, CD28, CD37, CD38, CD3D, CD3E, CD3G, CD40LG, CD48, CD52, CD53, CD6, CD69, CD74, CD79A, CD80, CD83, CD84, CD8A, CD8B, CD96, CDH8, CDK14, CELA1, CELF2, CEMIP, CEP85L, CFAP263, CGAS, CHM, CHST11, CIC, CIITA, CLEC12A, CLEC4D, CLNK, CLSPN, CNDP2, CNOT10, CNTN3, CNTRL, COL24A1, COL4A4, COL4A5, COL5A1, COPB1, CORO1A, COX11, CRAMP1, CRTAM, CRYZ, CSF2RB, CSMD3, CST7, CTLA4, CTSS, CUL4B, CXCL10, CXCL11, CXCL13, CXCL9, CXCR2, CXCR3, CXCR4, CXCR6, CXorf65, CYFIP2, CYLD, CYRIB, CYTIP, DCAF4, DCLRE1B, DCLRE1C, DDX11, DEAF1, DEDD2, DEF6, DENND1C, DENND2D, DENND4B, DGKD, DLG3, DLGAP5, DMBT1, DMXL2, DNAJC22, DOCK10, DOCK2, DOCK6, DOCK8, DPY19L1, DPY30, DPYD, DST, DTHD1, DUOX1, DUOX2, DYNC1LI1, EAF1, EDEM1, EDN3, EFHC2, EHD2, EIF2AK4, EIF4A1, ELF3, ELL, EMB, EML4, EOMES, EPCAM, EPSTI1, ERAP2, ERCC2, ERG, EVI2B, EVL, F13A1, FANCL, FANK1, FASLG, FAT3, FBXW7, FCHSD2, FCMR, FCRL3, FCRL5, FERMT3, FEZ1, FGD3, FGL1, FGR, FKBP14, FKBP15, FLT3LG, FMNL1, FOXP3, FSD1L, FYB1, FYN, GALK2, GBA2, GBP1, GBP2, GBP3, GBP4, GBP5, GBP6, GBP7, GEM, GEMIN7, GFAP, GFI1, GFPT1, GIMAP2, GIMAP4, GIMAP5, GIMAP7, GLIS3, GMFG, GPAT2, GPC1, GPR132, GPR141, GPR155, GPR171, GPR174, GPR176, GRAP2, GRB10, GRB2, GRIK1, GRIK2, GRK2, GRK5, GSAP, GSK3A, GZMA, GZMB, GZMH, GZMK, HAS3, HCLS1, HDX, HELB, HEPACAM, HIPK1, HMCN1, HNRNPUL1, HOMER3, HOXC5, HSD11B1, HSFY2, HSPA4L, HSPG2, HTRA4, ICAM3, ICOS, IDO1, IFI44L, IFNG, IFNGR1, IGSF1, IGSF5, IGSF6, IKBIP, IKZF1, IKZF3, IKZF4, IL10, IL10RA, IL16, IL18BP, IL18RAP, IL21R, IL2RA, IL2RB, IL2RG, IL32, IL4I1, IL7R, ILK, INPP5D, IRF1, IRF2, IRF4, ITGAE, ITGAL, ITGAX, ITGB7, ITK, ITM2C, ITSN1, ITSN2, JAKMIP1, JAML, KAT2B, KCNA3, KCNAB2, KCNMA1, KIAA0513, KIF16B, KLHL6, KLRC4, KLRF1, KLRG1, KMT5A, KNTC1, KPNA1, KRT4, KRT6B, KRT7, KRT86, LACRT, LAIR2, LAMA5, LAMB2, LAMP3, LAP3, LAT, LAX1, LCK, LCP2, LEF1, LILRB1, LILRB2, LILRB3, LILRB4, LIMD2, LPCAT2, LPXN, LRCH3, LRRC56, LSR, LST1, LUZP2, LY86, LY9, LY96, LYZ, MACROD2, MAL2, MAN1A2, MAP3K3, MAP4K1, MBNL1, MCF2L2, MCMBP, MCOLN2, MCTP2, MDFIC, MEGF10, MEI1, MEPE, METTL26, MID1, MIXL1, MKRN3, MLH1, MLIP, MLX, MNDA, MORC2, MORF4L2, MOV10, MPP1, MPRIP, MREG, MROH9, MRTFB, MS4A1, MTO1, MTUS1, MUL1, MYB, MYLIP, MYO1G, MYO9B, NAGK, NASP, NCF1, NCKAP1L, NCOR1, NEFL, NELL1, NELL2, NEMP1, NEO1, NFATC2, NGLY1, NID1, NKG7, NLRC3, NLRC5, NOTCH1, NPC1, NPL, NRDE2, NTS, NUB1, NUCB2, NUP205, NUP210, NUP98, OBSCN, OGG1, OLAH, OLFML2A, OSBPL10, OTULINL, OVCH1, OXNAD1, P2RX7, P2RY10, P2RY14, P2RY6, P2RY8, PAK4, PAMR1, PARP12, PARP15, PARVG, PBLD, PCDH10, PCSK5, PDCD1LG2, PDE4C, PDE4DIP, PDK1, PFKL, PFN1, PIEZO2, PIK3AP1, PIK3CG, PIK3R2, PILRA, PLA2G2D, PLA2G7, PLCL2, PLEK, PLEKHO1, PNPLA4, POLE, POU2AF1, POU2F2, PPA1, PPA2, PPP1R16B, PPP1R18, PPP2R2B, PRCP, PRIM1, PRKCB, PRKCD, PRKCQ, PROCR, PROM1, PRPF6, PSAP, PSMC4, PSTPIP1, PTK2B, PTPN22, PTPN6, PTPN7, PTPRCAP, PTPRM, PUM1, PYHIN1, PYY, RAB33A, RAB37, RAB7A, RANGAP1, RARRES1, RASGRP1, RASSF4, RASSF5, RBM47, RCBTB2, REG4, RELN, RELT, REPS1, RESF1, RFC1, RGS16, RHOF, RHOH, RILPL2, RIPOR2, RNF121, RNF157, RNF166, RNGTT, RNPEP, ROBO2, RTN2, RUNX3, RUSF1, RYR1, RYR3, SAMD3, SAMD9L, SBF2, SCGB1D1, SCGB1D2, SCGB2A1, SCGB2A2, SCML1, SCML4, SEL1L3, SELENBP1, SELL, SELPLG, SEMA4A, SEMA4D, SENP1, SERBP1, SERPING1, SF3A1, SH2B1, SH2B3, SH2D1A, SH2D2A, SH3BP1, SH3BP5, SIN3B, SIRPG, SKAP1, SLA2, SLAMF1, SLAMF6, SLAMF7, SLAMF8, SLC25A38, SLC31A2, SLC34A2, SLC7A7, SLC8A1, SLC9A1, SLFN11, SLFN12L, SLFN13, SLFN5, SMAP2, SNX10, SNX13, SON, SORL1, SP100, SP110, SP140, SP140L, SPN, SPOCK2, SPTAN1, SSBP2, ST3GAL5, STAC3, STAP1, STARD5, STAT1, STAT4, STK39, STON2, STT3B, STX10, STX11, SUPT3H, SYT9, SYTL4, TAGAP, TAS2R60, TATDN2, TBC1D10C, TBC1D12, TBC1D8B, TBK1, TBX4, TCF7, TEC, TECTB, TENT5C, TESPA1, TFEC, TGFBI, TGFBR1, THEMIS, THEMIS2, THSD4, TIGIT, TINAGL1, TJP3, TLR8, TMC8, TMCO5A, TMEM150B, TMEM156, TMEM176A, TMEM178A, TMEM41B, TMEM50A, TMEM60, TNFAIP3, TNFAIP8, TNFRSF14, TNFRSF9, TNFSF8, TP53INP1, TPST2, TRAF1, TRAF3, TRAF3IP3, TRAPPC13, TRAPPC6A, TRAT1, TRIM14, TRIM17, TRIM6, TRIM69, TRPM4, TRPV2, TTC39B, TTN, UBASH3A, UBE4A, UPF1, URM1, USE1, USP15, VAMP1, VAMP8, VAV1, VGLL3, VTCN1, WAS, WDFY4, WDR7, WIPF1, WNK1, XCL1, XCL2, XKR8, XRCC1, YES1, ZAP70, ZBP1, ZC3H12D, ZFAND2A, ZFP91, ZFYVE1, ZMAT3, ZNF214, ZNF230, ZNF384, ZNF410, ZNF565, ZNF574, ZNF831
Column: srep40177-s5.xls-B_Surv_E_07072014-GeneName
Caption: Supplementary Dataset 14

Genes (188): ABCD2, ACAP1, ADAMDEC1, AIM2, ALDH1A3, ANKRD44, ANO3, AOAH, ARAP2, ARMCX3, BMAL2, CAMK4, CBLN2, CCR4, CCR5, CCR8, CD2, CD226, CD247, CD27, CD274, CD28, CD37, CD38, CD3D, CD3E, CD3G, CD40LG, CD48, CD52, CD53, CD69, CD74, CD80, CD84, CD8A, CD96, CDH8, CELF2, CGAS, CLEC6A, CMC1, CST7, CTLA4, CTSS, CXCL10, CXCL11, CXCL13, CXCL9, CXCR3, CXCR6, CYFIP2, CYTIP, DOCK2, DPY30, DTHD1, DUOX1, EOMES, EPSTI1, EVI2B, FCHSD2, FEZ1, FYB1, GBP1, GBP2, GBP4, GBP5, GDF15, GIMAP4, GIMAP5, GIMAP7, GPR141, GPR171, GPR174, GPR176, GRAP2, GRB10, GRIK2, GZMA, GZMB, GZMK, HACD1, HELB, HNRNPUL1, ICOS, IDO1, IFTAP, IGSF6, IKZF1, IKZF3, IL10RA, IL18BP, IL2RA, IL2RB, IL2RG, IL7R, IRF1, IRF4, ITGAL, ITK, ITM2C, KAT2B, KCNA3, KLHL6, KLRK1, LAMP3, LAP3, LAX1, LCK, LCP2, LILRB4, LYZ, MAL2, MCOLN2, MORF4L2, MROH9, MTO1, MYO1G, NCKAP1L, NELL2, NGLY1, NTS, NUP210, OR5B21, OXNAD1, P2RY10, P2RY14, PAMR1, PARP15, PDCD1LG2, PFN1, PLA2G7, PLCL2, PLEK, PPP3CC, PRKCQ, PTK2B, PTPN22, PTPN6, PTPRC, PYHIN1, RHOH, RIPK4, RIPOR2, SAMD3, SAMD9L, SCGB1D1, SCGB1D2, SCGB2A1, SCGB2A2, SELL, SELPLG, SEPTIN1, SIN3B, SIRPG, SLA2, SLAMF1, SLAMF6, SLAMF7, SLAMF8, SLC7A7, SLFN12L, SMAP2, SP110, SP140, SP140L, ST3GAL5, STAT1, STAT4, STX11, TAP1, TBC1D8B, TESPA1, TFEC, THEMIS, THSD4, TIGIT, TMEM176A, TNFAIP3, TNFRSF9, TNFSF8, TRAF3, TRAF3IP3, TRAT1, TRIM14, USE1, WIPF1, XCL1
Column: srep40177-s5.xls-B_Surv_G_07072014-ENSG
Caption: Supplementary Dataset 14

Genes (187): ABCD2, ACAP1, ADAMDEC1, AIM2, ALDH1A3, ANKRD44, ANO3, AOAH, ARAP2, ARMCX3, BMAL2, CAMK4, CBLN2, CCL18, CCL4L1, CCL5, CCR4, CCR5, CCR8, CD2, CD226, CD247, CD27, CD274, CD28, CD37, CD38, CD3D, CD3E, CD3G, CD40LG, CD48, CD52, CD53, CD69, CD74, CD80, CD84, CD8A, CD96, CDH8, CELF2, CGAS, CLEC6A, CMC1, CST7, CTLA4, CTSS, CXCL10, CXCL11, CXCL13, CXCL9, CXCR3, CXCR6, CYFIP2, CYTIP, DOCK2, DPY30, DTHD1, DUOX1, EOMES, EPSTI1, EVI2B, FCHSD2, FEZ1, FYB1, GBP1, GBP2, GBP4, GBP5, GDF15, GIMAP4, GIMAP5, GIMAP7, GPR141, GPR171, GPR174, GPR176, GRAP2, GRB10, GRIK2, GZMA, GZMB, GZMK, HELB, HNRNPUL1, ICOS, IDO1, IFTAP, IGSF6, IKZF1, IKZF3, IL10RA, IL18BP, IL2RA, IL2RB, IL2RG, IL7R, IRF1, IRF4, ITGAL, ITK, ITM2C, KAT2B, KCNA3, KLHL6, LAMP3, LAP3, LAX1, LCK, LCP2, LILRB4, LYZ, MAL2, MCOLN2, MORF4L2, MROH9, MTO1, MYO1G, NCKAP1L, NEFL, NELL2, NGLY1, NTS, NUP210, OR5B21, OXNAD1, P2RY10, P2RY14, PAMR1, PARP15, PDCD1LG2, PFN1, PLA2G7, PLCL2, PLEK, PPP3CC, PRKCQ, PTK2B, PTPN22, PTPN6, PYHIN1, RHOH, RIPK4, RIPOR2, SAMD3, SAMD9L, SCGB1D1, SCGB1D2, SCGB2A1, SCGB2A2, SELL, SELPLG, SIN3B, SIRPG, SLA2, SLAMF1, SLAMF6, SLAMF7, SLAMF8, SLC7A7, SLFN12L, SMAP2, SP110, SP140, SP140L, ST3GAL5, STAT1, STAT4, STX11, TBC1D8B, TESPA1, TFEC, THEMIS, THSD4, TIGIT, TMEM176A, TNFAIP3, TNFRSF9, TNFSF8, TRAF3, TRAF3IP3, TRAT1, TRIM14, USE1, WIPF1, XCL1
Column: srep40177-s5.xls-B_Surv_G_07072014-GeneName
Caption: Supplementary Dataset 14

Genes (16): ADCY1, ATP13A5, BCL2, CLCA2, DKK1, FAT1, IL20, KRT7, LIMCH1, MYO10, NECTIN1, PLPPR3, PSD3, SUSD3, SYT1, WNT3
Column: srep40177-s4.xls-Sheet3-HER2_vs_LuminalB_S_I_Overlap_with_Pathway
Caption: Supplementary Dataset 9

Genes (1802): ABCA3, ABCA7, ABCB6, ABCC12, ABCC5, ABCD3, ABCG1, ABHD12B, ABI2, ABLIM2, ACE, ACHE, ACIN1, ACSBG1, ACSS1, ACTN1, ACTR1A, ACTR6, ADAM11, ADAM28, ADAMTS12, ADAMTS13, ADAMTS16, ADAMTS2, ADARB1, ADAT2, ADCY3, ADGRA3, ADGRB2, ADGRF1, ADGRL2, ADM, ADNP2, ADO, ADORA3, ADPRHL1, AEBP1, AFAP1, AFF2, AFG2B, AFMID, AFTPH, AGPS, AHDC1, AIF1, AIMP1, AKAP8, AKNA, AKR7A2, AKT2, ALDH16A1, ALDH9A1, ALG12, ALG2, ALLC, ALMS1, ALPK1, ALPL, ALS2, AMBRA1, ANAPC1, ANAPC5, ANGEL2, ANGPT2, ANK1, ANK3, ANKLE2, ANKRD10, ANKRD17, ANKRD26, ANKRD28, ANKRD35, ANKRD36, ANKRD36B, ANKRD44, ANKRD46, ANKRD55, ANKS1A, ANKS3, ANO10, ANTXR1, ANXA2, ANXA4, ANXA7, AP1G1, AP1S2, AP2B1, AP3B2, AP3M1, APAF1, APOBEC3F, APP, ARCN1, ARF3, ARFGAP2, ARFIP2, ARHGAP1, ARHGAP15, ARHGAP17, ARHGAP21, ARHGAP25, ARID4B, ARK2C, ARL1, ARL5A, ARL6IP4, ARL8B, ARMC5, ARMC7, ARMC9, ARMCX2, ARNT, ARSA, ARVCF, ASAP2, ASB12, ASB7, ASL, ATF4, ATF6, ATG16L2, ATG2A, ATG5, ATL3, ATN1, ATP11B, ATP11C, ATP12A, ATP1B1, ATP2A2, ATP2A3, ATP5MC2, ATP5PF, ATP6AP2, ATP6V0A2, ATP6V1D, ATP6V1H, ATPAF2, ATPSCKMT, ATR, ATXN10, ATXN2, ATXN7L1, AVIL, B2M, B9D1, BABAM2, BAD, BAHD1, BAIAP2, BBS7, BCAR1, BCAT2, BCL2L11, BCL7B, BCLAF1, BCOR, BCORL1, BCR, BEX3, BICD2, BICDL2, BIRC2, BLOC1S1, BLTP2, BLZF1, BMPR1A, BOD1, BRD1, BRF1, BRPF3, BSDC1, BTBD10, BTBD2, BTN2A1, BTN3A1, BTNL3, BUD13, C14orf39, C1QTNF12, C1QTNF3, C1orf50, C1orf52, C1orf54, C2CD3, C2orf68, C2orf76, C3orf38, C3orf52, C4orf33, C6orf118, C6orf141, C9orf85, CACNA2D2, CACNA2D3, CACNB1, CACNB2, CACNG6, CALB1, CALN1, CAMK2B, CAMK2D, CAMK2G, CAMSAP1, CAMTA1, CAND1, CANX, CAPN10, CAPN9, CARD14, CASC3, CASP4, CASP7, CASP8, CASZ1, CATSPERT, CBFA2T2, CBLB, CBLL1, CBX5, CBY1, CCAR2, CCDC107, CCDC190, CCDC47, CCDC88C, CCDC90B, CCDC97, CCL4, CCNB1IP1, CCND3, CCNJL, CCR2, CCS, CD14, CD2BP2, CD300LB, CD4, CD40, CD44, CD47, CD58, CD59, CD79B, CDC16, CDC23, CDC42, CDC50A, CDCA7L, CDH1, CDIPT, CDK10, CDK5RAP2, CDS1, CDS2, CDV3, CEACAM5, CECR2, CEP135, CEP152, CEP164, CEP192, CEP295, CEP350, CERKL, CFAP157, CFAP58, CFAP73, CFAP92, CFHR3, CGB2, CGB8, CHCHD7, CHD3, CHD8, CHGB, CHID1, CHKA, CHMP2A, CHRNA1, CHST1, CHST8, CHSY1, CHTF8, CIAO1, CIB3, CIDEB, CINP, CIROZ, CITED4, CIZ1, CLASP1, CLCN3, CLCNKB, CLDN2, CLDND1, CLEC11A, CLEC16A, CLEC4M, CLINT1, CLPX, CLTC, CLU, CMIP, CMKLR2, CMTM4, CMTM5, CNGA1, CNGB3, CNN2, CNN3, CNNM2, CNOT1, CNOT2, CNOT4, CNPY4, CNTLN, CNTROB, COASY, COBL, COG4, COIL, COL18A1, COL28A1, COL6A2, COL6A3, COLEC11, COMT, COPB1, COPS8, CORO2A, COX11, COX4I1, COX6B2, CPA6, CPLANE1, CPNE3, CPS1, CPSF7, CRACR2B, CRAT, CREB3L4, CREBZF, CRIP2, CRISP2, CRISPLD2, CRKL, CRYGS, CRYZ, CSF1R, CSGALNACT2, CSNK1D, CSNK1E, CSNK1G1, CSRNP2, CTBP2, CTBS, CTCF, CTNNB1, CTNND1, CTNND2, CTSL, CUL4B, CWC22, CWF19L1, CXXC1, CYB561D2, CYB5B, CYLD, CYP19A1, CYP2A7, CYP39A1, DAD1, DAPK2, DCAF10, DCAF6, DCP1B, DCP2, DCTN2, DCUN1D2, DDHD2, DDIT3, DDX19B, DDX23, DDX31, DDX42, DDX43, DDX59, DDX6, DECR1, DEF8, DENND1A, DENND2D, DEPDC4, DEPDC5, DERL2, DGCR2, DGCR6, DGCR8, DGKA, DGKG, DHCR24, DHPS, DHX15, DHX30, DHX32, DHX38, DHX40, DIAPH2, DIO1, DIP2A, DIP2B, DIPK2A, DIS3L2, DLD, DLG1, DMAC2, DMAP1, DMPK, DMTF1, DMWD, DMXL2, DNAH2, DNAJA4, DNAJB12, DNAJB5, DNAJC13, DNAJC14, DNAJC19, DNAJC4, DNAJC8, DNM3, DNPEP, DNTT, DOC2A, DOCK2, DOCK5, DPF3, DPH5, DPP6, DPPA3, DPY19L3, DPY19L4, DSTYK, DTNA, DUSP15, DUSP7, DUT, DYNC1I2, DYRK1A, DYRK1B, DYSF, DZIP1, EAF1, EARS2, ECM1, EDC3, EDEM1, EDEM3, EDF1, EDRF1, EEF1B2, EEIG1, EFHC2, EFR3A, EFS, EGFR, EHMT1, EIF2B1, EIF2B3, EIF3D, EIF3E, EIF3G, EIF3J, EIF4G2, EIF4H, ELAC2, ELF5, ELK4, ELMO1, ELMO2, ELMO3, ELP2, EMSY, ENPP3, EOLA1, EPB41, EPHB1, EPS8L1, ERBB2, ERBB3, ERC1, ERC2, ERCC1, ERCC3, ERI2, ERICH1, ERP29, ESF1, ESPNL, ESRRG, ETS1, ETV3, EXD3, EXOC2, EXOC4, EXOC7, EXOSC10, EYA2, FAABTP, FAHD2A, FAM111A, FAM114A1, FAM120A, FAM120C, FAM124A, FAM131A, FAM135A, FAM156A, FAM177A1, FAM20A, FAM20B, FAM234A, FAM53C, FAM76B, FAS, FASTKD2, FASTKD5, FAT1, FBXL12, FBXL15, FBXL2, FBXO11, FBXO32, FBXO39, FBXO42, FBXO44, FBXO7, FBXW5, FCSK, FES, FETUB, FGD3, FGD6, FGF13, FGFR1OP2, FGFR4, FHAD1, FHL2, FHOD1, FIG4, FIS1, FKBP15, FKBP7, FKBP9, FKTN, FLII, FLNA, FLNB, FLOT2, FMO1, FNBP1, FNDC3B, FOLH1, FOSL2, FOXA3, FOXJ2, FPGS, FRK, FRMD3, FSD2, FTSJ3, FUBP3, FUT8, FUZ, FXR2, FXYD6, FZR1, G3BP2, G6PC3, GABRB2, GABRB3, GAK, GALK2, GALNT3, GALT, GAPVD1, GAS2L1, GATD1, GBA2, GBF1, GCDH, GCNT1, GET1, GFM1, GGCX, GGT1, GGT7, GGTLC1, GGTLC2, GJA5, GLA, GLIS3, GLP1R, GLRA2, GLRX, GLYR1, GOLGA2, GOLGA4, GOLIM4, GOLM1, GOLPH3L, GOSR2, GPBP1L1, GPD2, GPM6B, GPN2, GPNMB, GPR107, GPR157, GPR160, GPR78, GRAP2, GRB10, GRHPR, GRIA2, GRIK2, GRIN1, GRIN2A, GRIN3A, GRIP1, GSDMB, GSPT1, GSTA4, GSTT1, GTF2F1, GTF2I, GTF3C3, GTF3C4, GTPBP10, GUSB, H1-0, H2AZ2, H3-3B, H3-5, HACD4, HACL2, HAGH, HAND2, HARS1, HARS2, HDAC11, HDAC6, HDAC9, HEATR6, HECTD3, HELB, HEPH, HERC4, HEXA, HIKESHI, HINFP, HINT1, HINT2, HIP1R, HIRA, HMG20A, HMGCR, HMGXB4, HNF1B, HNRNPA1, HNRNPA1L2, HNRNPH1, HNRNPH3, HPF1, HPS1, HSD17B12, HSD17B14, HSF2, HSFX1, HSPA2, HSPA4L, HTRA3, HYCC2, ICA1, ICAM4, ID2, IDE, IDH3A, IDH3B, IER3, IFI16, IFI27L1, IFITM3, IFT122, IFT172, IFT22, IFT38, IFT52, IFT74, IFT80, IFT81, IFTAP, IGFBP2, IGFBP7, IGHMBP2, IL15RA, IL17RE, IL1RAP, IL24, ILDR1, IMP3, INF2, ING2, ING4, INPP4A, INPP5B, INSR, INTS11, INTS5, INTS6, INTS9, IPO5, IPO7, IRAK1BP1, IRF2BP1, IRF4, IRF6, IRX5, ISLR, ITGA10, ITGA4, ITGA6, ITGB1BP2, ITGB4, ITGB6, ITGB8, ITIH1, ITPRID2, JMJD8, JSRP1, KATNB1, KATNIP, KCNA4, KCNC2, KCNC3, KCNC4, KCNE3, KCNH7, KCNMB3, KCNN3, KDM3A, KDM4C, KIAA0586, KIF2A, KIF6, KIF9, KIFC3, KLHL18, KLHL22, KLK11, KLK12, KMT5B, KPNA6, KRABD3, KRABD5, KRR1, KRT17, KRT5, KSR1, LARP1, LARP4, LARP7, LARS1, LARS2, LCA5L, LCOR, LDAF1, LDB1, LDLRAD3, LGALS8, LGMN, LHX4, LIG4, LIMD1, LIMS1, LITAF, LLGL1, LMF1, LMNA, LMTK3, LPAR3, LPIN1, LRCH3, LRP3, LRRC23, LRRC34, LRRC37A3, LRRK1, LSAMP, LSP1, LSS, LTB4R, LTF, LTO1, LUC7L, LUC7L3, LY75, LY9, LYG2, LYNX1, LYPD3, LYPD4, LYPLAL1, LYRM2, LYRM4, LZIC, LZTR1, MAFG, MAG, MAGED2, MAGI3, MAML1, MANBA, MANBAL, MAP1LC3A, MAP3K9, MAPK1, MAPK14, MAPK8, MAPK9, MAPKAP1, MARCHF10, MARCHF6, MARK3, MAX, MBD1, MBD2, MBD3, MBP, MBTD1, MBTPS2, MCCC1, MCF2, MCM3AP, MCOLN3, MCTP2, MDH1, MDH1B, MDM2, MECR, MED1, MED12L, MED16, MED24, MED28, MED29, MED6, MEF2D, MEIS3, MEPCE, METAP1, METAP2, METTL3, METTL9, MFF, MFSD11, MFSD6, MGAT1, MGAT4A, MIA2, MIA3, MIB2, MICOS13, MID1, MIEF1, MINDY4, MIPOL1, MIS12, MITD1, MKKS, MLLT10, MLXIP, MMS19, MORC4, MPP1, MPP3, MR1, MRI1, MRPL27, MRPL30, MRPL35, MRPL40, MRPL49, MRPL50, MRPS18C, MRPS25, MRRF, MRTFA, MSI2, MSL1, MSL2, MT1E, MTHFD1, MTHFD2L, MTHFSD, MTMR7, MTR, MTRR, MUC4, MVK, MYC, MYH9, MYNN, MYO15A, MYO18A, MYO1B, MYO6, NAAA, NADK, NAF1, NALCN, NAMPT, NAP1L1, NAPA, NAPEPLD, NAT1, NAXD, NBAS, NBEAL2, NBPF10, NCKAP5, NCOA3, NCOA7, NCOR2, NDRG4, NDUFA10, NDUFA5, NDUFB5, NDUFS1, NDUFV1, NDUFV3, NEBL, NECAP2, NEDD1, NEK6, NELL1, NFASC, NFATC1, NFATC2IP, NFATC3, NFIB, NFIX, NFKB1, NFKBIA, NGDN, NGLY1, NHEJ1, NHSL3, NID2, NIN, NIPAL3, NIT1, NKX2-1, NLRP10, NMD3, NME3, NME6, NME7, NOC3L, NOL3, NOL8, NOM1, NOP14, NOS2, NOTCH2, NPAT, NPFFR2, NPNT, NQO2, NR2F2, NRP2, NSD1, NSMAF, NSMCE1, NSUN7, NT5C, NTAN1, NTN1, NTRK3, NUB1, NUCB1, NUCB2, NUDT15, NUDT2, NUDT21, NUDT8, NUFIP1, NUP214, NUP54, NUP98, NUPR1, OAT, OAZ1, OBSL1, OCRL, OFD1, OGDH, OGFOD2, OGG1, OLFM1, OMA1, OPHN1, OPTN, ORMDL1, OSBPL6, OSMR, OSR1, OSR2, OVOL2, OXR1, PAAF1, PABIR3, PACS2, PAFAH1B2, PAK6, PANK2, PANK4, PAPOLG, PARD3, PARK7, PATJ, PBXIP1, PCBP3, PCCB, PCDH11X, PCGF3, PCIF1, PCK2, PCMTD1, PCNX2, PCSK6, PCYOX1L, PDCL, PDE4B, PDE4D, PDE4DIP, PDE6B, PDE9A, PDHB, PDLIM5, PDLIM7, PDP1, PDSS2, PEA15, PEBP4, PEF1, PEG3, PELI1, PELI3, PERM1, PEX1, PEX10, PEX26, PEX5, PEX5L, PFDN1, PGBD2, PGS1, PHF11, PHF12, PHF21B, PHF23, PHF8, PHLDB3, PHPT1, PHYHIPL, PI4K2A, PIERCE1, PIGF, PIGQ, PIGT, PIK3C3, PIK3CB, PILRB, PIM1, PIP5K1C, PITPNC1, PITX3, PKNOX1, PKP1, PKP4, PLA2G4E, PLCB2, PLCB4, PLCG1, PLD1, PLEKHA1, PLEKHA6, PLEKHB2, PLEKHG4, PLP1, PLPP5, PLS3, PLSCR3, PLXNA2, PLXNB2, PMEPA1, PMS1, PMS2, PNPO, PODNL1, PODXL, POLDIP3, POLR1E, POLR3B, POLR3E, POM121C, POMGNT1, POMT1, PON2, POPDC3, POT1, POU6F2, PPA2, PPCS, PPEF1, PPFIA1, PPFIBP2, PPHLN1, PPIC, PPIL2, PPIL4, PPM1B, PPM1H, PPP1R1B, PPP1R7, PPP2CA, PPP2R2D, PPP2R3A, PPP2R5C, PPP2R5E, PPP3CA, PPP4R1, PPP4R2, PPP4R3A, PPT1, PRDM1, PRDM4, PRELID2, PRKACB, PRKAG2, PRKAR2A, PRKCB, PRKCD, PRKD3, PRL, PRLR, PRMT2, PRMT5, PRMT6, PRMT7, PROM1, PROM2, PRORP, PROX2, PRPF38B, PRR13, PRRG2, PRRT2, PRSS23, PRSS36, PSAP, PSD4, PSMC5, PSMC6, PSMD6, PSME1, PSMF1, PSTK, PTGS2, PTK2B, PTPDC1, PTPN18, PTPN3, PTPRD, PTPRN2, PUM2, PUS3, PUS7L, PVRIG, PXMP2, PZP, QTMAN, RAB11A, RAB11B, RAB11FIP1, RAB11FIP3, RAB15, RAB22A, RAB4B, RABGAP1L, RABGEF1, RABGGTA, RAI1, RAP1A, RAP1GDS1, RAPH1, RARG, RARS2, RASA2, RASGEF1B, RASL10B, RBBP6, RBBP8, RBCK1, RBM19, RBM23, RBM25, RBM26, RBM33, RBM41, RBM4B, RBMS1, RBMX, RC3H2, RD3, RDX, RECQL5, REEP3, RELA, RELCH, RETREG2, RETREG3, REXO1, RFFL, RFNG, RFT1, RFX1, RGMA, RGS11, RGS9, RHD, RHOC, RHOV, RIBC1, RIC8A, RIF1, RIMOC1, RIMS1, RIN1, RIN2, RIPOR2, RLF, RMND1, RMND5A, RNASEH2C, RNF128, RNF212, RNF216, RNFT1, RNPEPL1, ROBO2, ROR2, RPAIN, RPAP1, RPAP3, RPF1, RPH3A, RPL14, RPL18, RPL27, RPL31, RPL32, RPL35A, RPL36, RPL5, RPL7, RPL9, RPLP0, RPP30, RPS10, RPS24, RPS9, RPSA, RRN3, RSAD1, RSPRY1, RSRC2, RTN3, RUFY3, RWDD2B, RWDD3, S100A13, S100B, SAFB2, SAMD12, SAMM50, SARDH, SBF1, SCAMP2, SCAP, SCD5, SCFD1, SCHIP1, SCMH1, SCOC, SCRN1, SCYL3, SDAD1, SDCBP, SDCCAG8, SDF2, SDHA, SDK2, SDR39U1, SEC11A, SEC22A, SEC23IP, SEC24C, SELENOF, SELPLG, SEMA4B, SEMA4F, SEMA6C, SENP6, SEPTIN11, SEPTIN4, SEPTIN8, SERAC1, SERF1A, SERPINB5, SERTAD2, SETD4, SETD6, SF1, SF3B1, SFXN5, SGIP1, SGMS1, SGSM3, SH2B1, SH3BP2, SH3KBP1, SH3PXD2A, SHF, SIAH1, SIGIRR, SIN3B, SIPA1L1, SIRPB1, SIX5, SKIC8, SLC11A2, SLC12A2, SLC12A3, SLC13A4, SLC14A1, SLC16A14, SLC18A1, SLC19A2, SLC1A2, SLC1A4, SLC20A2, SLC25A3, SLC25A35, SLC25A37, SLC25A45, SLC26A2, SLC29A1, SLC29A3, SLC2A11, SLC2A14, SLC2A5, SLC2A9, SLC35A3, SLC35B3, SLC35B4, SLC35D2, SLC35F3, SLC35F5, SLC38A10, SLC39A10, SLC39A14, SLC39A8, SLC3A1, SLC41A3, SLC44A1, SLC49A4, SLC5A12, SLC5A7, SLC5A9, SLC66A2, SLC6A6, SLC7A6, SLC8B1, SLC9A1, SLCO1A2, SLCO2A1, SLCO2B1, SLF1, SLITRK2, SMAP2, SMARCA5, SMARCAD1, SMARCD1, SMARCD3, SMG1, SMTN, SMU1, SMUG1, SNAPC4, SNCAIP, SNF8, SNRNP35, SNRNP70, SNTB1, SNUPN, SNW1, SNX12, SNX14, SNX17, SNX24, SNX32, SNX5, SNX6, SOD2, SORBS2, SORT1, SOS1, SOX15, SP100, SP110, SP140L, SPACA3, SPAG16, SPARC, SPATA22, SPDYE2, SPEG, SPHK2, SPIN2B, SPIRE1, SPOCK1, SPON2, SPOUT1, SPPL2B, SPPL3, SPRR1A, SPRR3, SPRY3, SPSB3, SPTBN4, SPTLC1, SQSTM1, SRBD1, SRCAP, SREBF1, SRI, SRP68, SRRM1, SSBP3, SSBP4, SSH1, SSH2, SSR3, ST3GAL6, ST6GAL1, ST7, STARD3, STAT2, STAT3, STEEP1, STIM1, STIMATE, STK16, STK40, STMN4, STOML1, STXBP4, STXBP5, SUDS3, SUFU, SULF2, SUPT6H, SUPT7L, SYCP1, SYCP3, SYN3, SYNGR1, SYNJ2, SYT6, SYTL1, TACC2, TACR2, TAF15, TAF1C, TAF8, TAOK2, TAOK3, TAX1BP1, TBC1D16, TBC1D2, TBC1D22A, TBC1D23, TBC1D8, TBC1D8B, TBL1X, TBP, TBX18, TBXAS1, TC2N, TCAF2, TCEA2, TCEAL8, TCEAL9, TCHP, TCP11L1, TDRD7, TECR, TERF1, TET2, TEX264, TF, TFAP2C, TFB1M, TFEB, TFIP11, TGFBR1, THAP3, THAP9, THEM4, THEM5, THPO, THUMPD2, TIA1, TIAL1, TIMM22, TKT, TKTL1, TLCD4, TLCD5, TLE3, TM2D3, TM4SF1, TM9SF1, TM9SF3, TMC4, TMED5, TMEM109, TMEM11, TMEM120A, TMEM126B, TMEM127, TMEM131, TMEM131L, TMEM132D, TMEM164, TMEM169, TMEM17, TMEM170A, TMEM176B, TMEM181, TMEM182, TMEM184A, TMEM184B, TMEM187, TMEM219, TMEM266, TMEM268, TMEM31, TMEM41B, TMEM53, TMEM63A, TMEM67, TMEM94, TNC, TNFAIP8, TNFRSF11A, TNFRSF14, TNFRSF19, TNFRSF1A, TNFRSF21, TNK2, TNNT1, TNRC18, TNS3, TOM1, TOM1L1, TOMM70, TOP2B, TP53, TP53I3, TP53INP1, TP73, TPCN2, TPD52L1, TPTE, TPTE2, TRA2A, TRAF3IP2, TRAFD1, TRAPPC10, TRAPPC2, TRAPPC2L, TRDMT1, TRIM2, TRIM22, TRIM36, TRIM45, TRIM48, TRIM7, TRIP10, TRIP12, TRMT2B, TRPC4AP, TSC2, TSEN2, TSHR, TSLIG2, TSLIG3B, TSLIG3C, TSNARE1, TSNAX, TSPAN14, TSPAN18, TSPAN8, TSSC4, TTC39A, TTLL1, TTLL5, TTLL9, TUB, TUBA1A, TUBB2A, TUBB2B, TUBB6, TUBGCP2, TULP1, TUSC3, TUT4, TWF1, TXLNB, TYROBP, UBB, UBE2D3, UBE2E3, UBE2G2, UBE2H, UBE2Z, UBL7, UBP1, UBQLN1, UBTF, UGT2B4, UHRF2, UNC119, UNC45A, UNC5D, UPF3A, UPK3A, UPRT, USP13, USP16, USP25, USP28, USP3, USP42, USP45, USP46, USP54, UTP20, UXT, VAMP7, VAPB, VAV3, VIPR2, VIRMA, VMA22, VMAC, VPS16, VPS25, VPS26C, VPS29, VPS33A, VPS35, VPS37C, VPS4B, VPS53, VPS54, VPS8, VRK3, VSNL1, VTI1A, WAC, WAPL, WASHC2A, WASHC5, WBP2, WDR13, WDR26, WDR41, WDR45, WDR70, WDR72, WDR90, WHRN, WIPF1, WIPI1, WNK1, WTAP, WWC1, WWOX, WWP2, XAGE1B, XPNPEP3, XRN2, XRRA1, YAF2, YJU2B, ZAN, ZBTB10, ZBTB11, ZBTB41, ZBTB46, ZC3H11A, ZC3HAV1, ZC3HAV1L, ZCCHC2, ZDHHC11, ZDHHC14, ZDHHC4, ZDHHC7, ZDHHC8, ZFAND1, ZFAND6, ZFP30, ZFP82, ZFR, ZFYVE19, ZKSCAN2, ZKSCAN5, ZMIZ1, ZMYM2, ZMYM5, ZMYND12, ZMYND8, ZNF138, ZNF142, ZNF148, ZNF185, ZNF195, ZNF208, ZNF23, ZNF263, ZNF274, ZNF275, ZNF283, ZNF324, ZNF334, ZNF335, ZNF33A, ZNF362, ZNF410, ZNF414, ZNF415, ZNF438, ZNF443, ZNF454, ZNF462, ZNF467, ZNF470, ZNF507, ZNF514, ZNF519, ZNF532, ZNF534, ZNF541, ZNF549, ZNF572, ZNF580, ZNF599, ZNF600, ZNF618, ZNF627, ZNF638, ZNF644, ZNF683, ZNF708, ZNF75A, ZNF76, ZNF77, ZNF789, ZNF793, ZNF875, ZNG1A, ZNG1E, ZNHIT2, ZP1, ZRANB2, ZSCAN2, ZSWIM1
Column: srep40177-s3.xls-TCGA-Basal_vs_NBT_not_DE-AADACL3
Caption: Supplementary Dataset 7

Paper: PMC5216415 (part 1 of 2)
